Paper: PMC13534917
Source: Rummagene, which extracts columns of genes from supplementary tables. Genes are given as human symbols even where the study used another organism, and not in the table's order.

Column: JFO-71-1979-s002.xlsx-TABLE_S2-TABLE_S2_SPC_unadjusted_fracture_count_multinomial_logistic_regression_results; JFO-71-1979-s002.xlsx-TABLE_S10-Table_S10_SPC_sex_interaction_fracture_count_multinomial_logistic_regression_results; JFO-71-1979-s002.xlsx-TABLE_S12-Table_S12_SPC_categorical_age_interaction_fracture_count_multinomial_logistic_regression_results; JFO-71-1979-s002.xlsx-TABLE_S14-Table_S14_SPC_numeric_age_interaction_fracture_count_multinomial_logistic_regression_results; JFO-71-1979-s001.xlsx-TABLE_S16-TABLE_S16_SPC_unadjusted_injury_complexity_multinomial_logistic_regression_results; and 5 more
Genes (6): PCSK2, PCSK7, PCSK6, PCSK5, PCSK4, PC
